Paper: PMC11419094
Gene lists read by software from the paper's tables and supplementary files (Rummagene). Names were converted to human gene symbols, whatever the organism studied; row order is not kept.

Column: media-3.xlsx-Table_S6_TF_sensitive_peaks_NEW-Unnamed_4
Genes (13): FOSL1, SPI1, TAL1, GFI1B, MYB, NFE2, LMO2, KLF1, RUNX1, LDB1, BCL11A, ATF4, GATA1

Column: media-4.xlsx-TF_sensitive_DEG-Unnamed_4
Genes (18): IRF1, LMO2, IRF9, SOX12, GATA1, MYB, GFI1B, FOSL1, LDB1, KLF1, RUNX1, SPI1, NFE2, GATA2, ATF4, SNAI2, BCL11A, TAL1
